Paper: PMC9682711
Gene lists read by software from the paper's tables and supplementary files (Rummagene). Names were converted to human gene symbols, whatever the organism studied; row order is not kept.

Column: 13104_2022_Article_6245.pdf-1-Gene; 13104_2022_6245_MOESM1_ESM.xlsx-Suppl_1-Supplimentary_Table_1_DNA_variant_profile_Case_1
Caption: The patient in Case #**1**  Additional file 1: Table S1. DNA variant profile (Case #1)
Genes (22): ATM AXIN2 BAX BLM BRAF BUB1B CDC27 CHEK2 CTNNA1 DCC ERBB2 MLH1 MLH3 MSH3 PALB2 RET RNF43 SRC STK11 TCERG1 TCF7L2 TP53

Column: 13104_2022_Article_6245.pdf-2-Gene; 13104_2022_6245_MOESM2_ESM.xlsx-suppl_2-Supplimentary_Table_2_DNA_variant_profile_Case_2
Caption: The patient in Case #**2**  Additional file 2: Table S2. DNA variant profile (Case #2)
Genes (15): APC AXIN2 BRAF BRCA1 BRCA2 CDC27 CTNNB1 DMD ERBB2 FBXW7 FGFR3 GALNT12 MET MSH2 TP53
